Gene lists read by software from the paper's tables and supplementary files (Rummagene). Names were converted to human gene symbols, whatever the organism studied; row order is not kept.

Genes (10): CCR2, CCR5, CCR7, CXCL10, CXCL13, CXCL3, CXCL6, CXCR5, SSTR1, SSTR3
Column: fmed-09-799440.nxml--Unnamed_0
Caption: were validated by qRT-PCR. The primer sequences used for this experiment are given in **Table 4**  Gene primer sequencesSSTR3SSTR1CCR5CCR7CXCL6CXCL3CCR2CXCR5CXCL10CXCL13

Paper: PMC9116426
